Paper: PMC9018541
Gene lists read by software from the paper's tables and supplementary files (Rummagene). Names were converted to human gene symbols, whatever the organism studied; row order is not kept.

Column: main.nxml--Ab_target
Caption: (Müller cell marker) was carried out on the transduced retinal sections (Figure 2 and **Table 1**)  Antibodies usedARR3VSX2 (CHX10)CRALBPEGFPGFAPIBA1NeuNPAX6RBPMS
Genes (6): RBPMS AIF1 GFAP ARR3 RLBP1 PAX6
